Gene lists read by software from the paper's tables and supplementary files (Rummagene). Names were converted to human gene symbols, whatever the organism studied; row order is not kept.

Genes (11): CNNM2 CSMD1 LSM1 MAD1L1 MPC2 NRGN NT5C2 SDCCAG8 TCF4 ZNF804A ZSWIM6
Column: nihms560312.pdf-3-Unnamed_3

Paper: PMC3968799
